Paper: PMC2871986
Gene lists read by software from the paper's tables and supplementary files (Rummagene). Names were converted to human gene symbols, whatever the organism studied; row order is not kept.

Column: v1.xml-Table_3-Unnamed_2
Genes (5): CHD2 FGFR2 LRP2 RAB3GAP1 ZEB2
